Paper: PMC6099214
Gene lists read by software from the paper's tables and supplementary files (Rummagene). Names were converted to human gene symbols, whatever the organism studied; row order is not kept.

Column: BJS-105-1338-s001.docx-7-Genes
Caption: Fig. S1 Summary of inferred immune cell subsets. Bar charts summarizing immune cell subset proportions within and across clinical subgroups of gastric cancer tissues in the entire cohort. ACRG, Asian Cancer Research Group; EMT, epithelial‐to‐mesenchymal transition; MSI, microsatellite instability; MSS, microsatellite stable Fig. S2 Immunoscore measured by time‐dependent ROC curves in the validation, and entire cohorts. (A) Validation cohort; (B) Entire cohort. AUC, area under the curve; ROC, receiver operator characteristic Fig. S3 The survival impact of immunoscore in each TNM stage subgroup. HR, hazard ratio; CI, confidence interval Fig. S4 Evaluation of nomogram integrated immunoscore and clinicopathological factors in the training cohort. (A) Nomogram for predicting proportion of patients with overall survival after the diagnosis of gastric cancer in the training cohort. (B, C) Plots depict the calibration of nomograms in terms of agreement between predicted and observed 5‐year (B) and 8‐year (C) outcomes. Nomogram performance is shown by the plot, relative to the 45‐degree line, which represents perfect prediction. (D, E), Decision curve analyses of the nomogram and TNM stage for 5‐year (D) and 8‐year (E) risk Fig S5 Calibration plots and decision curve analyses of nomogram in the validation and entire cohorts. (A, B) Plots depict the calibration of nomograms in terms of agreement between predicted and observed 5‐year (A) and 8‐year (B) outcomes in the entire cohort; (C, D) Plots depict the calibration of nomograms in terms of agreement between predicted and observed 5‐year (C) and 8‐year (D) outcomes in the validation cohort; (E, F) Decision curve analyses of the nomogram and TNM stage for 5‐year (E) and 8‐year (F) risk in the entire cohort; (G, H) Decision curve analyses of the nomogram and TNM stage for 5‐year (G) and 8‐year (H) risk in the validation cohort Fig. S6 Nomogram for patients with stage II‐III disease in GSE62254 series. (A) Nomogram integrated immunoscore, clinicopathological factors and adjuvant chemotherapy administration status for predicting proportion of patients with overall survival after the diagnosis of gastric cancer. ACRG, Asian Cancer Research Group; XP, xeloda plus cisplatin; LF, leucovorin plus fluorouracil; (B, C) Plots depict the calibration of nomograms in terms of agreement between predicted and observed 5‐year (B) and 8‐year (C) outcomes. Nomogram performance is shown by the plot, relative to the 45‐degree line, which represents perfect prediction. (D, E), Decision curve analyses of the nomogram and TNM stage for 5‐year (D) and 8‐year (E) risk. TNM, tumor‐node‐metastasis Fig. S7 Distribution of immunoscore, clinical characteristics and molecular subtypes. (A) Heatmaps summarizing the distribution of immunoscore, clinical characteristics and molecular subtypes. ACRG, Asian Cancer Research Group; EMT, epithelial‐to‐mesenchymal transition; MSI, microsatellite instability; MSS, microsatellite stable. (B) Scatte [...]
Genes (14): CD274 CD47 GZMB IFNA1 IFNA2 IFNB1 IFNG IL10 IL12A IL12B IL1A IL6 LAG3 TNF
